Paper: PMC6676647
Gene lists read by software from the paper's tables and supplementary files (Rummagene). Names were converted to human gene symbols, whatever the organism studied; row order is not kept.

Column: ol-18-03-2789.nxml--Proportion_of_samples_with_MMR_and_HR_genes_inactivation_mutation
Caption: in Fig. 3B. BRCA2 exhibited a high deficiency frequency (45/137, 32.85%) in GI cancer (**Table II**)  Molecular mutation characteristics of MMR and HR genes in 137 patients with gastrointestinal cancerGeneMLH1MSH2MSH6PMS2BRCA1BRCA2ATMPTENBLMBRIP1FANCAFANCCFANCD2FANCEFANCFFANCGNBNPALB2WRN
Genes (19): PMS2 BLM FANCF MSH6 FANCA ATM PTEN FANCE FANCC PALB2 FANCG BRCA2 MLH1 BRCA1 WRN NBN MSH2 BRIP1 FANCD2
